Gene lists read by software from the paper's tables and supplementary files (Rummagene). Names were converted to human gene symbols, whatever the organism studied; row order is not kept.

Genes (17): CDK1, CDK10, CDK12, CDK13, CDK14, CDK15, CDK16, CDK17, CDK18, CDK19, CDK2, CDK20, CDK3, CDK5, CDK7, CDK8, CDK9
Column: ijms-21-01960.nxml--CDKs
Caption: of the CDK/cyclins leading to the various BC phenotypes, and these are summarized in **Table 1**  Summary of the biological functions of CDKs in BCsCDK1CDK2CDK3CDK4/6CDK5CDK7CDK8CDK9CDK10CDK11CDK12CDK13CDK14CDK15CDK16CDK17CDK18CDK19CDK20

Paper: PMC7139603
